Paper: PMC6030855
Gene lists read by software from the paper's tables and supplementary files (Rummagene). Names were converted to human gene symbols, whatever the organism studied; row order is not kept.

Column: CG-19-327.nxml--Unnamed_1; CG-19-327.nxml--Unnamed_0
Caption: **2**  Summary statement of non-syndromic X-linked hearing impairment with clinical manifestationsPRPS1POU3F4-SMPXAIFM1COL4A6
Genes (5): AIFM1, COL4A6, POU3F4, PRPS1, SMPX
